Source: Rummagene, which extracts columns of genes from supplementary tables. Genes are given as human symbols even where the study used another organism, and not in the table's order.

Genes (8): CHD1 CHD2 CHD3 CHD4 CHD5 CHD6 PSEN1 PSEN2
Column: v1.xml-Table_1-ID

Paper: PMC7174103
